Paper: PMC2754156
Gene lists read by software from the paper's tables and supplementary files (Rummagene). Names were converted to human gene symbols, whatever the organism studied; row order is not kept.

Column: v1.xml-Table_4-TOLL-LIKE_RECEPTOR
Genes (10): TLR7 TLR8 TLR9 TLR6 TLR10 TLR5 TLR3 TLR4 TLR2 TLR1
